Gene lists read by software from the paper's tables and supplementary files (Rummagene). Names were converted to human gene symbols, whatever the organism studied; row order is not kept.

Genes (12): FSTL3, SMTN, TFPI2, LTBP1, HBEGF, TNFAIP6, NRP1, EFEMP1, FGF5, SMAD7, LTBP2, VEGFA
Column: v1.xml-Table_2-Target

Genes (82): NUAK1, NAV3, CTHRC1, SMAD7, SMTN, PINK1, KRT8, MT1G, HBEGF, PTCH1, LIMD1, UBR5, EFEMP1, MT1H, NQO1, NAGA, PDXK, CASP1, DUSP1, CDH2, CHST11, SGCD, MAF, IER3, CAPZA1, TNFAIP6, MT1F, ORMDL2, PPP1R13L, CDC42BPB, FGF5, LTBP1, FSTL3, FOXO1, PLP2, LXN, CDK19, KCTD16, ATAD3A, MFAP5, KRABD4, KLF5, CYP4V2, NPM3, PLAAT4, NUBPL, MT1E, KRT7, MAFK, STAT1, PMEPA1, C1RL, MBOAT2, TGFBR1, LTBP2, ZNF486, CTPS1, NEDD9, PSD3, SERPINE1, MICAL2, P4HA2, BCAT1, SGPL1, TFPI2, COL5A1, TMPO, CLCF1, NRP1, IRF2BP2, PTHLH, ARSB, TCF3, FOXP1, SH3PXD2A, ENOSF1, VEGFA, ARFGAP1, MATN2, IFNAR2, CAMK2D, GNPTAB
Column: v1.xml-Table_3-Symbol

Paper: PMC3014319
